Paper: PMC7131892 (part 100 of 222)
Gene lists read by software from the paper's tables and supplementary files (Rummagene). Names were converted to human gene symbols, whatever the organism studied; row order is not kept.

Column: NIHMS1554664-supplement-Sup_DataSet_4.xlsx-GO_BD_AB-Unnamed_181
Genes (43): ABR, ADSL, BIN1, CCDC92, CDK2, CDKN2C, CTNND1, DHFR, DIAPH3, DRD2, FGFRL1, FLG2, FUT2, GCM1, GM2A, GNA13, GNRH1, GRIN3B, HAP1, IL1R1, KBTBD11, KCNC2, KCNJ1, LLGL1, NR3C1, NR4A1, OSBPL2, PAFAH2, PINK1, PSMG2, RET, RHOF, ROBO1, RUNX1, SFRP2, SLC6A1, SMG1, SMN2, SNX6, TPRG1L, TWF2, VIP, VPS26B

Column: NIHMS1554664-supplement-Sup_DataSet_4.xlsx-GO_BD_AB-Unnamed_182
Genes (43): ACE, AQP1, ARHGAP35, ASS1, ATP2A2, B3GAT3, CNTRL, EFNA4-EFNA3, EGFR, EMX2, FBXO39, FLG, GABRB3, GPX1, IL36R, INO80, KCNK13, MTOR, NDEL1, NRG1, PAXBP1, PFKFB2, PIK3R1, PIN1, POU2F3, PREX1, RAB20, RAP1GAP2, SCOC, SKI, SMTNL1, SRC, STAR, SV2A, SYT5, TALDO1, TEK, TLNRD1, TMOD1, TUBA1B, UBE3A, USF1, VAX2

Column: NIHMS1554664-supplement-Sup_DataSet_4.xlsx-GO_BD_AB-Unnamed_183
Genes (43): ACSL3, AQP1, ATP13A2, ATP5PO, BCL9, BRSK2, CARF, COLEC12, CPT2, CRH, DCLK2, EGFR, EPM2AIP1, FBXL2, FCER1G, GGT7, GPD1L, GPSM1, GRM3, HTR3A, IL33R, ITGA5, KNSTRN, MTDH, MYL5, NEK6, PADI4, PLCG1, PLEKHG1, PPP4C, REM2, RPS26, STIL, TAF4, TBC1D14, TMEM63B, TMPRSS5, TPM1, TUBB3, UBE2U, VPS54, WFIKKN1, WNT5A

Column: NIHMS1554664-supplement-Sup_DataSet_4.xlsx-GO_BD_AB-Unnamed_184
Genes (42): ABCA12, ACSS2, ALAD, ARIH2, ATP6V0D1, CATSPER3, CDH2, CNIH2, CSRP1, CTBP1, DLG2, EDN3, EIF4EBP2, ENDOG, FBLIM1, GIGYF2, GPS2, IL18R1, IQSEC3, KCNB1, MARK1, MPI, MYBPHL, MYO7A, NME2, NPAS1, OBSL1, PLSCR4, PRDM5, RAB15, RACGAP1, S100A6, SGCE, SGO1, SLC12A4, SSH2, ST3GAL2, STX3, TLK2, UCHL1, UGT1A1, VPS4B

Column: NIHMS1554664-supplement-Sup_DataSet_4.xlsx-GO_BD_AB-Unnamed_185
Genes (41): ADIRF, ATF2, CALM3, CHUK, CPEB1, CXCL6, DNAH8, DNAJB4, EFL1, EGFR, ETV6, FLCN, FOXP1, FUCA1, GSTA1, GSTO1, HDAC1, HIP1R, IDO1, KCNJ16, KIF5B, KIT, KLHL41, LIF, MAU2, MYO1F, NEK9, NPM2, PPP1R1C, PRMT2, PRRT2, PTGES, RAB1B, RDX, RGS22, RRM1, SCUBE1, SDC4, TBC1D15, UBE2N, WNT4

Column: NIHMS1554664-supplement-Sup_DataSet_4.xlsx-GO_BD_AB-Unnamed_186
Genes (42): ADM, AEBP2, AKAP6, ALK, ANKRD1, AOC3, ARHGEF25, ATP5MGL, ATP6V1C1, ATXN1L, BBS2, BRSK1, CADM3, CCL20, CCZ1, CDA, CDC16, CDC42EP3, CHTOP, DCTN2, DGKI, DOK4, FOXP2, FUT7, HP, KCNJ4, KLHL28, MAD2L2, MTSS2, MYOM3, NOTCH1, NR1H2, PLCG1, PRDM14, RPS29, SEPTIN12, SLC5A10, SPTBN5, SRR, TIA1, TTLL5, VAV2

Column: NIHMS1554664-supplement-Sup_DataSet_4.xlsx-GO_BD_AB-Unnamed_187
Genes (41): ABL2, ACLY, ADAMTS13, ANKRD1, ASCL1, ATP5MC3, CHRM1, CLTA, CNOT12, CX3CR1, ELFN1, ERRFI1, FCER1G, FGFR4, GCOM1, GNAT3, GPR18, HTRA2, INS, JPH2, KIF25, LARP1, NOTCH1, NRG2, PHLDA2, PIWIL1, PLXNB1, PTPRO, RHOT2, RIMS2, RIN2, SHARPIN, SMO, TCP1, TOP2A, TUBGCP2, TWF2, WLS, XIRP2, ZBTB7B, ZDHHC16

Column: NIHMS1554664-supplement-Sup_DataSet_4.xlsx-GO_BD_AB-Unnamed_188
Genes (41): ACTR2, ADM, ARHGEF11, ATM, ATP5PF, CDHR1, CEP85, CGN, CHD7, CHST15, CIT, CPLX1, CRTC2, EFNB2, EML2, FARP1, FGF17, FZD5, GNAL, GPHA2, HCRT, HOXD10, HTD2, JDP2, KCTD2, KDM3A, MASTL, MYZAP, PARK7, PRKAB2, RANBP3L, RARA, RGS4, RPS28, RRAGA, SACK1C, SCUBE1, SEC24C, SEMA4C, SH2B2, SHISA9

Column: NIHMS1554664-supplement-Sup_DataSet_4.xlsx-GO_BD_AB-Unnamed_189
Genes (39): ACTR1A, ADRA2A, AGAP3, AP3S1, APOA2, ARHGEF2, ASB18, ATP6V1C1, BMP4, CCDC77, CDK5R2, CEP250, CHEK1, CHMP2A, CLDN1, CRYAA, CTNND2, DRAM2, DRD2, GCH1, GDPGP1, GNG10, GRM5, GRPEL2, KLHL12, MYH4, OPTN, PTPRK, RAB40B, RAF1, SCGB1A1, STX5, TAF6L, TCF12, TMOD2, TPM3, TUBB3, WNT6, ZNF385A

Column: NIHMS1554664-supplement-Sup_DataSet_4.xlsx-GO_BD_AB-Unnamed_190
Genes (38): ALCAM, ARL5C, C1QTNF12, CD58, CEP89, CHMP1A, DLL4, DNAJC25-GNG10, EEF1A1, ESPNL, FHL2, GSG1L, HIPK1, HMGA2, ITPR1, KBTBD3, LARS1, MESD, NUP85, PCDH15, PEF1, PER2, PPARG, PREX1, PRMT1, PTEN, PTPRD, RPS6KA4, SHKBP1, SLC24A2, STX19, SYNJ1, TAGAP, TIRAP, TMOD3, TREML1, XRCC3, ZFHX3

Column: NIHMS1554664-supplement-Sup_DataSet_4.xlsx-GO_BD_AB-Unnamed_191
Genes (38): ADGRB2, ADIPOR1, ARFGEF2, CACNA1C, CD2, CD3G, CHRNB4, CNST, COX6A2, DLC1, ERRFI1, FBXL7, FOXB1, FOXO1, GABARAP, GPN2, H3-3A, IL1B, INAVA, IRF8, LYN, MYH15, MYOD1, NRXN1, PDCD4, PINK1, PPP2R5E, PRKAA1, PRKN, PSMC3IP, RAD9B, RAN, RBBP4, RGS14, SBF2, SEPTIN11, TSKS, TUBGCP3

Column: NIHMS1554664-supplement-Sup_DataSet_4.xlsx-GO_BD_AB-Unnamed_192
Genes (38): ABCG1, ADAM8, AKAP6, ALDH1A1, ATP13A2, BCAN, BECN1, CACNA1D, CHRNA5, CRTC2, CSE1L, GAS2L3, GPSM2, H3-3B, ID4, IL18, IRS2, KLHL25, MBIP, MCFD2, MYOCD, MYSM1, MYZAP, NFASC, PARK7, PSPN, RAB13, S100A9, SBDS, SLAMF1, SOX15, STK11, TAGLN3, TGFA, TOP2A, UBASH3B, VAV3, ZNF804A

Column: NIHMS1554664-supplement-Sup_DataSet_4.xlsx-GO_BD_AB-Unnamed_193
Genes (37): ATOH1, AUNIP, BTBD9, CLASP2, DOCK2, DPY30, DRD3, FBXO4, FGFR4, FLOT2, FOXO3, GBP1, GC, GGA3, HDAC1, HK2, INSR, KANSL2, KCNJ6, NACC1, NLGN1, NOCT, PARP2, PEX11B, PF4, POFUT2, PPP4R1, PTH, RBBP6, RIT1, SCRIB, SERINC3, SYNPR, TNFSF14, TP53, TRAP1, TSC1

Column: NIHMS1554664-supplement-Sup_DataSet_4.xlsx-GO_BD_AB-Unnamed_194
Genes (37): ADGRB3, AKAP9, ARF1, ATP6V0D1, BAG3, BAG5, BHMT2, CD46, CDH15, CLRN1, CYP3A4, ENC1, FER, FOXK2, GNG12, HOMER1, KCNF1, KCNJ11, KCNJ15, KLHL33, NLGN2, NR5A2, ODF2L, PRKCD, PRKCI, PSPN, PTPRN2, RAN, RIT2, SMARCAD1, SNCA, SYT4, TLNRD1, TRAF2, TRAPPC5, UBE2B, VASP

Column: NIHMS1554664-supplement-Sup_DataSet_4.xlsx-GO_BD_AB-Unnamed_195
Genes (36): ADAM17, AGAP2, ALOX5AP, ARL8A, B3GLCT, BBS9, BMP6, CHRNB1, CPA3, CYP3A7, FIGNL1, FLRT3, GNAI1, GPSM1, INVS, MAPK15, MCF2L, METAP1, MYO10, NMT2, PADI2, PIN1, PIP4P2, POFUT3, PRKN, PTH, PTPN13, PYGO2, SGSM1, SLC38A10, SMARCAD1, SMN1, TNFSF4, TNNI3, TPM1, ZNF750

Column: NIHMS1554664-supplement-Sup_DataSet_4.xlsx-GO_BD_AB-Unnamed_196
Genes (36): ACOX1, AGFG1, ANXA5, APOA1, BECN1, BMAL1, CLDN1, CLDN19, DAB1, DLGAP1, DNAI1, GDF15, GFRA4, GJA1, HSD17B4, IQGAP2, LPCAT1, MYLK3, OTOG, PDE3B, PPARGC1B, RGS8, RHOB, RYBP, SFRP5, SLC34A2, SLC9B2, SMAD4, TBC1D21, TNFSF4, TRAPPC6B, TUBA4A, TUBGCP6, UBE2L3, UBQLN4, VPS4A

Column: NIHMS1554664-supplement-Sup_DataSet_4.xlsx-GO_BD_AB-Unnamed_197
Genes (36): APOD, ARID1A, ATF4, ATG14, ATXN7, BMP6, CCNA1, CLSTN1, CNNM4, CREB1, CYGB, DOCK10, FBXO45, FFAR2, GRIA2, GRM1, GUCY1A2, HCN1, IFT81, IRAK2, ITGA2, KLHDC8B, KLHL3, LAMA5, LDHA, MYO1F, NFIC, PXYLP1, RALB, SEPTIN5, SPTBN2, SYTL3, TBC1D2B, TPCN2, TTBK2, UBASH3B

Column: NIHMS1554664-supplement-Sup_DataSet_4.xlsx-GO_BD_AB-Unnamed_198
Genes (35): ADGRF1, ASS1, BARHL2, BHLHE40, CCR7, CDK2, CNTNAP2, CREB1, DAAM2, F2RL1, F2RL2, FADS2, FGF19, GPHN, HTR2B, INO80, KCNV1, KLHL32, MYOM3, PLEKHG3, PRKAA2, PRKCA, PRKRIP1, PTPRK, RABL2A, RNF207, SH3RF2, SLC30A8, SLF1, TBC1D16, TMED9, TNFAIP3, TNN, UCN, WDR5

Column: NIHMS1554664-supplement-Sup_DataSet_4.xlsx-GO_BD_AB-Unnamed_199
Genes (37): ANXA1, AP3M1, BMP6, BNIP3, CCNT1, CFHR5, CNGA3, CTTNBP2NL, CYP4A22, DDAH1, DEFA5, DLC1, DNMT1, DTX3L, EEF1AKMT3, EGFR, EGR1, F2RL1, FGD3, FUT4, FZD5, KBTBD12, KNSTRN, LRRK1, LY96, MYB, PLXNC1, PPP2R2B, PTEN, RAB4A, RASEF, RIN1, SBDS, SLC13A3, TBX19, TEX15, TNFAIP3

Column: NIHMS1554664-supplement-Sup_DataSet_4.xlsx-GO_BD_AB-Unnamed_200
Genes (37): ABL2, ARG1, BAG4, CCNB1, CDK19, CDK5R1, CDKN2D, CXADR, DAPL1, DNAAF11, EDN2, FBP1, FBXO25, HNF1A, IMPACT, JPH3, KCNB1, KLHL17, KLKB1, MAN2A2, MICALL2, MYB, PLPP3, PSAT1, PTK2B, RAB11B, RAB3IP, RAB5A, RHOH, RORC, SEZ6L2, STIL, SYNPO, TBC1D4, TMEM184A, UBE4B, YEATS2

Column: NIHMS1554664-supplement-Sup_DataSet_4.xlsx-GO_BD_AB-Unnamed_201
Genes (37): ADCY4, AKAP9, ARG1, B9D2, BCL11B, BPNT1, CGN, CHRNA2, CLDN3, CXCL13, DAG1, DCUN1D3, DYNC1LI1, FLCN, GRIN1, HEY2, IFI16, KCNE2, LRCH1, LSM1, MEAF6, MEIS1, PRKCA, PRKN, PSRC1, RGS14, SDS, SGO1, SHH, SNTG1, SPPL3, SYNE1, TRIM32, UGT2B15, VCP, VDAC2, XPC

Column: NIHMS1554664-supplement-Sup_DataSet_4.xlsx-GO_BD_AB-Unnamed_202
Genes (37): ADGRE2, ATP6V0D1, CDC42EP1, COL1A2, DUSP2, ERBB4, FBXO45, FYCO1, GAD2, GJB2, GPR26, GSN, HNF1A, KCNC2, MAP1S, MYO1D, NFATC1, NR4A3, OBSL1, PEX13, PIEZO2, PIP5K1C, PPARGC1B, PRKCD, RABL3, RNF222, SLC18A2, SPIRE1, SPRY2, SRC, SSBP2, TBC1D10B, TCF21, TIMP4, TMEM131L, TNNI3, TPM3

Column: NIHMS1554664-supplement-Sup_DataSet_4.xlsx-GO_BD_AB-Unnamed_203
Genes (37): ADCY8, ADD3, ANAPC7, BICC1, BLOC1S4, CAMSAP1, CDCA8, CEP57, CHRNA9, DAB2IP, ENPP1, FOXO3, GPR78, GPS1, HAX1, HERC2, KCNA2, KCNA5, KDR, KIF25, MAPK13, NCK1, NFIB, NOS3, PNPLA8, RAMP2, SLC2A6, SMC2, SRPRB, SVOP, TGFB3, TH, TNFRSF14, TRAT1, TSC1, WDR82, ZC3H12A

Column: NIHMS1554664-supplement-Sup_DataSet_4.xlsx-GO_BD_AB-Unnamed_204
Genes (36): ACTA1, ADCY8, AGO4, CNIH2, COX7A1, DRAM2, EYA3, FABP1, GARNL3, GAS2, GLS2, GPAM, GSX2, KLHL27, MFSD8, MKKS, NR6A1, PCLO, PIERCE1, PRKCSH, RAB19, RAB8B, RAC2, RASA4B, RPE, SAP30, SERGEF, SLC17A8, SPON2, SPP1, TAF10, TLR4, TMEM204, TUBGCP2, VPS26A, YWHAZ

Column: NIHMS1554664-supplement-Sup_DataSet_4.xlsx-GO_BD_AB-Unnamed_205
Genes (37): ABR, APC, ARHGEF16, CCL21, CD274, CDC25C, CDC42BPA, CEP85, CHRNA7, FEZF1, GABBR2, GHRL, GLUL, ICOS, ID1, ILK, KCNT2, MAGI2, MFHAS1, MIB2, NACC2, OXTR, PFDN5, PRKCB, PRTG, RARA, RGS19, RPL26, SYK, TAGLN, TH, TMBIM4, UGT2B17, USP49, USP6, WDR35, WDR41

Column: NIHMS1554664-supplement-Sup_DataSet_4.xlsx-GO_BD_AB-Unnamed_206
Genes (37): AK3, ALDOA, ATP1A1, BDH2, BLOC1S5, CASP3, CHMP2A, CHN1, CPEB2, CYP27A1, DMRT1, DYNLRB1, ELF1, ESPL1, ESPNL, EXT1, FGF23, GOLGA2, GRHL3, HMGA2, KCNJ9, KDM1B, LRP1, LRRTM4, MCU, MTOR, NFATC1, NQO1, PLEKHA7, PPP1R15B, PRKAA1, PRKACG, PTGIR, RASGRP1, SH3BP4, TMED3, TOPORS

Column: NIHMS1554664-supplement-Sup_DataSet_4.xlsx-GO_BD_AB-Unnamed_207
Genes (37): ACKR4, ADAMTS13, AGAP5, AGO2, ARRB1, CD3D, CDK5, CEP250, CLEC1B, CLIP1, CLN3, CSF1R, DDN, DUSP23, EGR1, FOXO1, GLUD1, GNAQ, GREM1, IFI16, ITGB1, KDM6B, KLF9, NDEL1, NSD1, PIP, RAB5A, RIMS2, SLC9C2, STARD4, SUCLA2, TRAF3, TUBB2B, UGT2B11, USP44, WWP2, XPO7

Column: NIHMS1554664-supplement-Sup_DataSet_4.xlsx-GO_BD_AB-Unnamed_208
Genes (37): AFDN, AGFG1, B2M, BORA, BRD7, CCR5, CHMP1A, CHST12, CLU, CNTN2, EPHB3, FLOT2, GCGR, GPR61, HPS6, KCNA2, KLHL1, KLHL9, LBP, LRRC52, LRRK2, MSGN1, MTG1, MYH15, NR4A3, PEX2, PINK1, RDX, RHO, SMAD3, SOX4, SRR, TAF8, TFF1, TOP2A, TP53INP1, TUBGCP3

Column: NIHMS1554664-supplement-Sup_DataSet_4.xlsx-GO_BD_AB-Unnamed_209
Genes (37): ANGPTL4, AP1G1, ARHGAP20, BLOC1S3, BRIP1, CORIN, DAPK3, DIXDC1, DLGAP5, DZIP3, ESRRB, HAUS8, ILK, INPPL1, KCND2, LCN1, METAP1, MMAA, MTHFS, MYBPH, NECTIN3, NRG1, PAK4, PLCB1, PM20D1, POU4F2, PPP1R3E, PRKCB, PTGER1, RALGAPA1, RARA, SYNJ1, TLR2, TNFRSF8, TRPM4, TSC1, WNT1

Column: NIHMS1554664-supplement-Sup_DataSet_4.xlsx-GO_BD_AB-Unnamed_210
Genes (37): ALDOB, ALPL, ARHGAP29, ARHGEF16, BLOC1S2, BMP4, BRSK2, CALM3, CDC25A, CTNNB1, DYNC2I1, EPX, FLI1, GPAM, GRM8, GUF1, HTR5A, KCNJ3, KIF3A, LLGL1, MYH11, PHB1, PLEKHF1, PRKCB, PTH1R, PURA, RPEL1, SDCBP, SMC2, STX3, TK1, TRMT10A, TSKU, TTC7B, TWF1, YIPF2, ZYG11A

Column: NIHMS1554664-supplement-Sup_DataSet_4.xlsx-GO_BD_AB-Unnamed_211
Genes (36): ARHGEF16, ATP1A1, AUNIP, AZGP1, CCL25, EPS8, FPGS, FRS2, GCH1, HHEX, IGF2, IL23R, ITGA2, KCTD5, LARGE1, MSX2, NKX1-1, NRXN1, PCP2, PIP4K2C, PREB, PRRT2, PTK2, RTN4RL1, SLC2A8, SLC8A1, SNCA, SOX9, SPPL3, SSU72, TRAPPC4, TRIM25, TUBA3E, TUBG1, VKORC1, YAP1

Column: NIHMS1554664-supplement-Sup_DataSet_4.xlsx-GO_BD_AB-Unnamed_212
Genes (36): ACSM1, ADORA1, AQP2, ARL11, AXL, BAAT, BCL2L10, BMP2, BTBD18, CDK5RAP2, CHRM4, DST, DYNC1H1, EPS8L1, FAM13A, GFI1, GOLGA2, IQGAP2, KMT2D, LGALS3, LIMS1, MAP1B, MYO18B, NAPEPLD, NIPBL, NR4A2, PPP1R35, PPP1R9A, RAF1, RIN1, SCARA5, SCN5A, TRIM6, UBR4, UFM1, ZPBP2

Column: NIHMS1554664-supplement-Sup_DataSet_4.xlsx-GO_BD_AB-Unnamed_213
Genes (37): ABCG5, ADCY7, AGO3, AKAP9, ARHGAP1, ASB14, BTG1, CASP3, CEBPG, CNTN2, CYP2C9, DENND2A, DMTN, DSCC1, FCRL3, KCNV2, KLHL10, KRT1, MATN2, NF2, NLGN2, NR2C1, OTUB1, PIP4K2C, PSTPIP2, RAB26, RAB8A, RAN, RASGEF1B, RIT2, SCRIB, SERPINA1, SLMAP, TBC1D5, TRIM22, UGT1A9, VCAM1

Column: NIHMS1554664-supplement-Sup_DataSet_4.xlsx-GO_BD_AB-Unnamed_214
Genes (37): ALDH1A3, B4GALNT2, BIN3, CC2D1B, CD80, CHRM2, CLU, CYP2C8, DAPK3, DDB1, DMRT1, GNAI1, GUCY1A2, HCRT, HTT, IRF2, JMY, KCTD6, KLHL41, KRAS, NLRP3, PDCD6IP, PIN1, PLPP3, PRKAA1, PTPRA, RAP1GDS1, RBSN, RCAN1, RTN4RL2, SEMA4C, SLC3A1, SLC9B1, TBC1D10C, TBC1D14, TENT2, UGT1A1

Column: NIHMS1554664-supplement-Sup_DataSet_4.xlsx-GO_BD_AB-Unnamed_215
Genes (36): A2M, ACTL7B, ALPL, BMAL1, CCK, CCR2, CEP20, CH25H, COL3A1, DDN, EPHB2, FRMPD2, GABPA, GIP, HCN1, KIF3A, MACF1, MAPKAPK2, MLKL, MLST8, MYO5A, NUMA1, PCNA, PIP5KL1, POU3F2, PTK2B, RBP4, RGS3, SAR1B, SETD5, SNTB2, TLR3, TUBGCP6, UGT1A10, UTRN, ZG16B

Column: NIHMS1554664-supplement-Sup_DataSet_4.xlsx-GO_BD_AB-Unnamed_216
Genes (35): ACAA2, ADCY9, ADGRB1, ASNSD1, ATF4, BARD1, BMI1, BPNT1, CCNB1, CDH2, DRD1, EXOC4, FGD4, GAN, GHSR, GSN, HNRNPU, IL24, KCNG4, KCNK5, KIF18A, KLF10, MFF, MYO1C, NPR2, NUSAP1, P2RY12, PAFAH1B2, PRAM1, RAB3C, RABEP2, SFTPD, SHTN1, SMARCA4, SPIDR

Column: NIHMS1554664-supplement-Sup_DataSet_4.xlsx-GO_BD_AB-Unnamed_217
Genes (37): ADORA2A, BATF, BCL2, CAMK1, CLDN1, CRY2, DNM3, DUSP19, EGF, FBXO17, GIT2, GP9, HR, IFT22, IMPACT, JUN, KCTD19, KIF23, LLGL1, LRRK1, MCRS1, MICAL2, MTCL1, PAEP, PPP3CA, PRKAA2, PSRC1, PTGIR, RAB3B, ROBO2, SLC13A4, SLC8A1, SOAT2, SWAP70, TAF5, TP53INP1, UGT1A7

Column: NIHMS1554664-supplement-Sup_DataSet_4.xlsx-GO_BD_AB-Unnamed_218
Genes (36): ADRB2, ALS2CL, BACH1, CALM1, CALM3, CCNB1, CD244, CHL1, CSAD, CXCL3, ECI1, ENAH, GAS2, GHSR, GRIN2A, GRTP1, ING2, KCNK9, KCNV1, LETM1, MTTP, NRG3, OMA1, P2RY1, PSMA1, PTEN, RAB6B, RAF1, S100A5, SGPP2, SMO, SORT1, SPIRE1, TUBGCP4, UGT1A4, WRN

Column: NIHMS1554664-supplement-Sup_DataSet_4.xlsx-GO_BD_AB-Unnamed_219
Genes (36): ACOX2, ALPP, ARFIP2, BRDT, CHRNA10, CXCL5, ELMOD2, FLT3, GPR65, INS, KCTD16, LY9, MFF, MYBPC3, MYRIP, NOS3, NSMF, PAK1, PDE9A, PM20D1, PTK2, PTPN22, ROCK2, RTN4RL1, SEPTIN14, SLC27A2, SSBP3, SYT16, TET2, TLN2, TRPV1, TTI2, TTN, UNC13B, VAV3, ZFPM2

Column: NIHMS1554664-supplement-Sup_DataSet_4.xlsx-GO_BD_AB-Unnamed_220
Genes (36): ACTR2, ALPG, APOE, BNIP2, CCR5, COX6C, CYP1A1, DFFB, ERG, F5, FERMT3, FEZ2, FMN2, FPGT, INHBA, KCNH5, KCTD8, LRP4, METTL3, MYO5A, MYOG, NAV1, NEUROD1, NF2, PDGFD, PDGFRA, PPBP, RGS6, RHOC, RHOD, SAA2, SGO1, TBC1D14, TMED10, TMEM150A, UBE2E1

Column: NIHMS1554664-supplement-Sup_DataSet_4.xlsx-GO_BD_AB-Unnamed_221
Genes (35): ADGRB3, ALDOA, ATP1A1, ATP6V0E2, AVPR1A, BBS4, CDC16, CLDN1, CYP1A2, DCXR, DLG4, DOCK2, ETS2, HOOK1, INPP5D, JDP2, KCNMA1, KIF11, MBP, NIPSNAP1, PEAK1, PF4, PRKCE, PTGFR, PTH1R, RGS7, RNF138, RRAGA, RTN4RL2, SETMAR, SYT15, SYT9, TRPM4, TWIST1, WNK2

Column: NIHMS1554664-supplement-Sup_DataSet_4.xlsx-GO_BD_AB-Unnamed_222
Genes (34): ADAP2, ADORA1, APC, ATP5F1C, C5AR2, CREB3L1, CXCL1, DCTN1, FGG, GNA14, HEG1, INAVA, INHBA, IRS1, ITGA7, KCND2, KIF20B, LATS1, MFAP4, MTSS2, NCOR1, NLGN1, NPTX1, NTRK3, PTGER1, RIOX2, SLIT1, SMURF1, SRGN, TAOK2, TCF12, TRIM8, TUBGCP2, WHAMM

Column: NIHMS1554664-supplement-Sup_DataSet_4.xlsx-GO_BD_AB-Unnamed_223
Genes (36): AGT, AQP2, ARHGAP30, BCL2, BTG2, CEP85, CHRM5, CLTC, CPLX3, CPT1C, ESPL1, FGA, GNAQ, GRIN2C, GRIN3A, GTF2A2, HECW2, IQGAP1, JUP, MAP3K7, MAP6, MBD3L1, MYO1E, NCKAP1L, NFATC1, NXT1, PDCD6IP, PDGFRA, PPP4R2, RAMP3, SECISBP2, TMEM79, TSC1, TWF1, UGT2A2, ZC3H12A

Column: NIHMS1554664-supplement-Sup_DataSet_4.xlsx-GO_BD_AB-Unnamed_224
Genes (35): ADAM8, ADCY9, ADORA1, AGAP2, ANKS1B, ANXA1, ARHGAP17, BCL2L1, CAMP, CENPE, CLIP1, DDB1, EEF1A1, EGLN1, FGB, FMNL2, H2AX, HMG20A, KCNS3, KREMEN2, MAP7, MTOR, NMI, NRG4, OSBPL1A, PRKCD, PTPRA, RAB33B, RINL, SCN3B, TADA3, TRIM24, UGT8, VAMP2, ZBTB7B

Column: NIHMS1554664-supplement-Sup_DataSet_4.xlsx-GO_BD_AB-Unnamed_225
Genes (35): ADAM17, AGAP4, ARHGEF11, BARX1, CADM2, CDC25A, CHRND, COX11, DDX54, DOC2B, DYNC1LI2, EGF, ETFDH, FADD, GMEB1, HAUS8, HMGB2, IHH, INHA, LRIG2, LRRK2, MICAL1, MX1, P2RX4, PFKL, PIK3CD, PPP1R9A, RAB37, SGSM2, SHC4, SNX32, TPCN2, TPM1, TRMT61B, ZNF274

Column: NIHMS1554664-supplement-Sup_DataSet_4.xlsx-GO_BD_AB-Unnamed_226
Genes (34): ALB, ARFGEF2, BCAS3, C15orf62, CD151, CD3E, CEP350, DUSP7, EPB41, EPHA7, FLNB, GABRA5, HAP1, HPGD, IFIT5, IFNB1, JMJD1C, KATNB1, KCND3, KIF3A, NFIA, NPHP4, NR4A1, PBK, PIK3CD, PLK3, RAB28, RELN, SELENON, SLC38A8, SYCP3, USP37, WDTC1, XPO4

Column: NIHMS1554664-supplement-Sup_DataSet_4.xlsx-GO_BD_AB-Unnamed_227
Genes (34): AGAP1, ARRB2, BDKRB2, BRCA2, CASP3, CLRN1, CYP4F11, GATA4, GCC2, GFI1, GOLIM4, IPO8, LEP, MGST3, MIMS2, NECTIN3, PAX5, PPM1M, PRKAA1, PRND, PTEN, RALGAPA2, SCNN1G, SEMA4F, SPRY2, TADA2B, TAF4B, TNNI1, TOP1, TUBG1, UTRN, VCAM1, ZBP1, ZDHHC17

Column: NIHMS1554664-supplement-Sup_DataSet_4.xlsx-GO_BD_AB-Unnamed_228
Genes (34): ARHGDIA, ARNT, ASAP1, ATP5MG, B3GALT1, CKAP2, CNIH2, CSF2, DLG4, EDNRB, ERC2, FAT4, GIGYF2, HLX, IL13, JMJD1C, LRRFIP1, MRAS, MSL2, NCOA3, NEUROD1, NLRP6, NPHP4, PARD6G, PIP, PRNP, RB1, RHO, SBF2, SPDYE1, TBC1D28, TP53, UBLCP1, ZNF281

Column: NIHMS1554664-supplement-Sup_DataSet_4.xlsx-GO_BD_AB-Unnamed_229
Genes (33): ABCD2, ADGRV1, ATF3, BIN1, BMPR2, BORA, BRMS1, CRADD, DPEP3, EIF5B, EREG, FIBP, GABRD, GPNMB, LMTK2, MAPK4, NF1, NPPC, PGM5, PKLR, PLEC, PMEPA1, RAB1B, RAC1, RAP1GAP2, SLC33A2, SPTBN4, SRGAP3, TBCD, TMCC1, TNFRSF11B, VAV3, ZBED3

Column: NIHMS1554664-supplement-Sup_DataSet_4.xlsx-GO_BD_AB-Unnamed_230
Genes (34): ATG13, ATP5PD, BGLAP, C1QTNF1, CARTPT, CDK9, CLTB, CSNK1G2, DEGS1, DLC1, ERBB2, GPR18, HES5, HPSE, KLHL17, LEP, NEUROD1, NF1, NOS3, NPR2, PCK1, PTAFR, RAC1, RCC2, ROCK2, RUSC1, SGF29, SMAD4, SORBS2, SPRY2, SRSF1, TOM1L1, TRAT1, VPS4A

Column: NIHMS1554664-supplement-Sup_DataSet_4.xlsx-GO_BD_AB-Unnamed_231
Genes (34): ABCA1, ARHGAP35, BMAL1, BNIP3, BTC, CCR5, CDH4, CXCL6, EN1, ERBB2, IL2RA, IL3, IL6, IRF1, KCTD13, LPAR1, MAP3K2, MTHFR, NIBAN2, OMP, PCNA, PCSK1, PDP1, PF4, PYCR2, RAC1, RGPD4, SAA1, SHISA6, SLC3A2, SPATA22, TBR1, TTN, VAV1

Column: NIHMS1554664-supplement-Sup_DataSet_4.xlsx-GO_BD_AB-Unnamed_232
Genes (33): ADCY1, AK4, ANAPC11, ARHGEF12, C1QTNF1, CDH5, DOCK2, FBP1, FMN2, GATA4, GJB2, GSC, IFI16, IL1B, IP6K1, KCNJ4, MCTP1, MYL3, NKX2-1, ODF2, PATJ, RNF152, SAE1, SCGB2A1, SH2D5, SLC22A1, SOD1, SZT2, THNSL2, TMOD1, UBE2U, UCN, USP47

Column: NIHMS1554664-supplement-Sup_DataSet_4.xlsx-GO_BD_AB-Unnamed_233
Genes (33): ALKBH4, BOK, C3, CCN3, CD34, CDK5RAP2, CDK9, CNOT1, DCTN4, DIRAS3, DMRTA2, EEF1A1, EVI5L, GADL1, GPBAR1, GUCY1A1, INPPL1, KCNV2, MBD2, MGMT, NKX6-1, NOS3, P3H4, PDGFRA, PLEKHF2, POU3F3, PRDX3, SHMT1, SPHK1, SRGAP1, TBL1XR1, TBR1, TRPV1

Column: NIHMS1554664-supplement-Sup_DataSet_4.xlsx-GO_BD_AB-Unnamed_234
Genes (33): ADGRG1, AXL, BMP4, CD19, CDC42SE1, CDK5R1, CHRNG, DAB2IP, DCSTAMP, DMRTC2, EPHA2, F2R, FFAR2, FMNL3, GBP2, GNAT2, HASPIN, HESX1, IL10, KLB, MCL1, MTUS2, MYO1E, NDUFS4, NUMA1, PIM1, POLH, SCD5, SCN11A, SEC24C, SELP, TRIM72, TSC1

Column: NIHMS1554664-supplement-Sup_DataSet_4.xlsx-GO_BD_AB-Unnamed_235
Genes (33): A2M, AFAP1L1, AP3S1, ARHGEF19, ARNT, BICDL1, CCDC85C, CCR7, COL13A1, CSF1R, DNMT3L, ENOPH1, GBP4, GRB2, KCNA3, KLF15, NEXN, NIBAN2, NLRP7, NSMF, NUSAP1, PLN, PTGER2, SCNN1B, SLF1, SMCR8, SPINK1, STXBP1, SYK, TRIAP1, UBE2N, WNT2B, YAP1

Column: NIHMS1554664-supplement-Sup_DataSet_4.xlsx-GO_BD_AB-Unnamed_236
Genes (33): ADCY1, ANO6, ARHGAP11A, ARL5A, ARPC5, AUTS2, CBR4, CD28, CDC73, CDK5RAP2, CEP20, DNM3, ENPP2, GABPB2, GJC1, HEYL, IRF3, KCNA2, KIF23, KIF2C, LRRC8E, MICAL1, PER1, PLXNA4, PPP1R36, PRKACG, SLC20A2, SLC38A9, SOX9, SRR, STRA6, STX19, XCL1

Column: NIHMS1554664-supplement-Sup_DataSet_4.xlsx-GO_BD_AB-Unnamed_237
Genes (33): AQP1, AQP3, ARF1, ARHGEF15, ATP5ME, BHMT, CADM1, CATIP, CCN3, CX3CR1, DEFB1, DLGAP2, ERBB4, EXOC3L1, GTPBP8, HAUS2, IL1B, LRP4, LRRC8C, LRRCC1, MAEL, MIEF2, PCGF5, PITX2, RAB11FIP5, RPS6, SH2B1, TRAF2, TRIM54, ULK1, XCL2, XIRP2, ZFYVE1

Column: NIHMS1554664-supplement-Sup_DataSet_4.xlsx-GO_BD_AB-Unnamed_238
Genes (31): ABCG8, ADAM9, AGO4, ARC, ARRB1, CCL21, DOCK10, DPF2, EHMT1, GBA1, GJD3, GNL3, GPER1, HAND2, IL13, LGSN, LRRC8D, MED1, MYOF, PDLIM5, PIN1, POGZ, PPP1R9A, PTPN11, RGS5, RUNDC1, SHANK3, SLC17A8, SPRED1, TPP1, TUBGCP4

Column: NIHMS1554664-supplement-Sup_DataSet_4.xlsx-GO_BD_AB-Unnamed_239
Genes (33): ADRB2, CCNB1, CHML, CST11, CYP39A1, GATA2, GUCY1A1, HORMAD1, IFT172, IL12A, IMPDH2, KIF11, KLF2, LAD1, LBX1, LRRTM3, MEIS1, NOS3, PPID, PPP1R14D, RGS16, RNF138, SALL3, SETD2, SLC35C1, SYCN, TBX20, TMEM127, TMOD4, TUB, TUBB2B, WDR6, ZNF703

Column: NIHMS1554664-supplement-Sup_DataSet_4.xlsx-GO_BD_AB-Unnamed_240
Genes (32): ACTG1, ANKRD53, APC, ARHGEF4, BTRC, CIRSR, ERN1, FFAR2, GRIN3A, INPP5B, KCNAB1, KCNG2, LCK, LMOD1, MC4R, NEUROD6, PIP5K1A, PSPH, PTGER4, RBP4, RHOBTB3, ROCK2, SATB1, SLC37A4, SYK, TH, TICAM1, TNIP2, TNNI1, TRIM54, UBA3, ZFPM1

Column: NIHMS1554664-supplement-Sup_DataSet_4.xlsx-GO_BD_AB-Unnamed_241
Genes (32): A3GALT2, ABCA1, AGAP6, AGTR1, ARHGAP35, ARPC2, B2M, CLDN5, DIS3L2, EP400, F2, GRM3, HNF1A, HNF4G, HOOK1, IL17B, ITGAV, KCTD12, KIF11, LGALS9, MAPK15, MCFD2, MYPN, NEUROD2, PKP4, SEPTIN8, SLC33A1, SMPD1, STAR, TBC1D4, THBS1, THRA

Column: NIHMS1554664-supplement-Sup_DataSet_4.xlsx-GO_BD_AB-Unnamed_242
Genes (32): ADAM10, BCL2L1, CGAS, CHRM5, DZIP1, EFNA5, ERLIN2, FANCD2, HNRNPK, HSP90B1, IL13, IPO7, IQSEC1, LCP1, MAPK8IP3, MSTN, NR1D1, P2RX4, PIK3R1, PJA2, RAP2B, RNF41, RPH3AL, SCNN1G, SETD3, SHARPIN, SLC38A11, SPTA1, SPTBN4, TACC2, TSHR, ZFP36

Column: NIHMS1554664-supplement-Sup_DataSet_4.xlsx-GO_BD_AB-Unnamed_243
Genes (32): ABLIM2, ANKRD6, APC, ARHGAP19, ATF4, CENPE, CHP2, CNGB3, CXCL10, CYP19A1, DYNC1LI1, EXOC7, GEM, INPP5J, IRF3, ITLN1, KCNC2, NOD2, OR5T1, OTX2, PKP3, PRKD1, PTGES2, RAC1, RAD51B, RHNO1, STXBP5L, TDG, TENM2, TMEM240, TMOD3, VPS11

Column: NIHMS1554664-supplement-Sup_DataSet_4.xlsx-GO_BD_AB-Unnamed_244
Genes (32): ACVRL1, AVPR1A, BICDL1, CENPC, CLDN6, COPG1, COX7B2, CPEB1, CXCL11, DCTPP1, EGFR, FGF2, GAS2L3, IRF5, IRS2, LCK, MAP3K7, MYL3, MYO5B, NELFA, NUDT2, PTEN, PTGES, RALGPS1, SHROOM1, SIPA1, SLIT2, SMARCA4, SPTBN5, TBK1, YWHAB, ZNF219

Column: NIHMS1554664-supplement-Sup_DataSet_4.xlsx-GO_BD_AB-Unnamed_245
Genes (32): ABAT, ANKRD11, ARHGEF39, ARL2, BOD1, BRCA2, CEP162, CH25H, CHRND, COPS9, CXCL9, DIRAS2, EPHA5, GLUD1, KCNS3, KCTD4, KRT5, MYOZ3, PARN, PIP5K1C, POLE3, PRKD1, PRMT3, PTAFR, SH2B2, SHISA9, SLC2A4, SMAD3, TICAM1, TMEM100, TWSG1, ZNF202

Column: NIHMS1554664-supplement-Sup_DataSet_4.xlsx-GO_BD_AB-Unnamed_246
Genes (32): AQP2, BNIP2, CXCL8, DENND4C, DUSP18, ESPL1, FGF3, GAS6, GRIN2B, HSD17B12, ITGAV, KCNMB3, KNCN, MAPK7, MARVELD3, MIGA2, NOS3, NRBP2, OR56A4, PHIP, PIP5K1C, PPP3CA, PRF1, RAD9A, RASEF, RIPK3, RNF6, SMYD3, TBC1D26, TBCK, WNT10A, ZNF143

Column: NIHMS1554664-supplement-Sup_DataSet_4.xlsx-GO_BD_AB-Unnamed_247
Genes (31): AASDHPPT, AHI1, ARF6, ATP6V0A2, ATP6V0E2, BBS4, FNIP1, FOS, FOXJ1, GALR1, GBP2, GNAI1, GRIN2A, H3C13, HDHD2, IQGAP2, KCTD2, KRT1, METTL21C, MICALL2, MTFR2, MUC1, MYD88, NF2, NOTCH1, PDPK1, PPARA, SCYL2, SEMA7A, SYTL2, ZSCAN21

Column: NIHMS1554664-supplement-Sup_DataSet_4.xlsx-GO_BD_AB-Unnamed_248
Genes (31): APOD, ARHGDIG, BMS1, CD14, CDCA5, CFL2, CLDN7, COPB2, CTNNB1, DYNC1LI2, FGF2, GGTLC1, KATNB1, KRT14, KSR1, MC4R, MESP1, OXSR1, PCGF3, PDSS1, PPP1R14A, PRKCE, PRKN, PROS1, RASA1, SCEL, SEC14L1, SORL1, TCF12, VCAM1, ZFP36

Column: NIHMS1554664-supplement-Sup_DataSet_4.xlsx-GO_BD_AB-Unnamed_249
Genes (31): ADH7, ARFGAP3, ARHGAP26, ARL5B, ARPC5, ATP6V0C, BMPR1B, BNIP2, CHMP7, CHP2, DAG1, DHX9, DRC4, FADS1, GJA4, GP1BA, INPPL1, ITPKA, LBP, MORF4L1, NETO2, PDE4B, PRKCE, RAC1, SCNN1B, SHMT2, TEF, TENM4, TOM1L1, WDR81, YWHAH

Column: NIHMS1554664-supplement-Sup_DataSet_4.xlsx-GO_BD_AB-Unnamed_250
Genes (29): ALDOA, BST2, CD300A, CEP350, CXCL9, DRD2, FBF1, JSRP1, JUNB, KCNA4, KCNK3, KDM4D, KLF4, NCOR1, NET1, PGAM5, PKNOX2, PRKG1, RAB8B, SEPTIN5, SMO, SP2, SRC, STAT3, TERF1, TOB1, TPCN1, TPM1, VANGL2

Column: NIHMS1554664-supplement-Sup_DataSet_4.xlsx-GO_BD_AB-Unnamed_251
Genes (31): ALDH1A2, APOD, CACNB2, CAPN2, CKAP2, CYP4F2, DAB2IP, GPHA2, GRM5, HRAS, INPP5D, KCNB2, KCND3, KIF2B, LEF1, MAPT, MKI67, MMUT, NOLC1, OXSM, PDGFA, PTGER4, RGS21, SDHAF2, SIRT7, SKAP1, SPTBN5, TMED9, TRPM4, UNC45A, ZNF668

Column: NIHMS1554664-supplement-Sup_DataSet_4.xlsx-GO_BD_AB-Unnamed_252
Genes (30): ACTG2, ADRB2, ATM, ATR, BCAR3, BLOC1S4, CLTC, CXCL10, ECI2, FGD2, GATA6, KCTD16, LAMTOR4, LILRB2, MAPK8IP3, MPP7, MYC, MYLK3, MYOD1, NT5DC2, ODF2, OLAH, PRL, PRTN3, PTEN, RAB11B, RBPJ, RRAD, SYNPO2L, USP7

Column: NIHMS1554664-supplement-Sup_DataSet_4.xlsx-GO_BD_AB-Unnamed_253
Genes (30): ACSM1, ARHGAP18, BCAS3, CHEK1, CXCL11, ECPAS, FNBP1L, FOXA1, GNG12, GNG2, IDO1, ITGB1, KCTD8, LAMB3, LDB2, LRRK2, MTOR, MYO1A, NKD1, NPNT, NPPA, PFKM, PIK3C2G, PRNP, PTF1A, SYN3, TET3, TLR2, TP53, XIRP2

Column: NIHMS1554664-supplement-Sup_DataSet_4.xlsx-GO_BD_AB-Unnamed_254
Genes (30): ADRB2, ARHGDIA, CDK5RAP2, DSN1, DYNLT1, ERCC4, FGF7, FOXI1, HMGB1, IFNA10, INPP5D, INPP5F, KCNJ12, LAMP1, LBP, MAP1A, MCRS1, MYD88, OXSR1, PDLIM5, PLOD2, RABGGTB, RAC3, SCG5, SRC, SS18, SULF1, TIRAP, TRAF3, ZFHX3

Column: NIHMS1554664-supplement-Sup_DataSet_4.xlsx-GO_BD_AB-Unnamed_255
Genes (30): ACMSD, ADRA2A, ALDH1A3, ALDOB, ANKRD23, CCDC40, CD2BP2, COMMD1, FBLL1, FSHR, IRGQ, LDLR, MYOCD, NDFIP1, NTRK3, P2RY12, PEAR1, PLPP4, PREB, RELA, RPTOR, S100A10, SUPT5H, SWI5, TBC1D21, TEX12, THAP11, TIAM2, YAP1, ZNRF1

Column: NIHMS1554664-supplement-Sup_DataSet_4.xlsx-GO_BD_AB-Unnamed_256
Genes (30): ABTB3, ACSS1, AFG3L2, BNIP3, CCDC8, CMTM3, CSNK1D, CYTL1, EPHA1, EPS8, GLT6D1, KCND2, MAPK4, NOD2, NPR1, OCLN, P2RX2, PAX5, PLCE1, PRG2, RAB8A, RARA, RTF1, SAFB2, SLC60A2, STAT3, TMOD4, TOMM7, TRIB1, USP20

Column: NIHMS1554664-supplement-Sup_DataSet_4.xlsx-GO_BD_AB-Unnamed_257
Genes (30): ABI2, ASS1, ATL3, CDC42EP3, CMTM2, CXCL8, DAPK1, DCTN3, GATA6, GRB2, HKDC1, INPP5B, MYO1C, MYO5B, NANP, NCAPD3, NPAS3, NPPA, ONECUT1, OR13F1, OSCAR, PLCB2, PRKAR1B, RGS20, RHEBL1, SELENOS, SIK1, TBCD, TNFRSF10D, WDR5

Column: NIHMS1554664-supplement-Sup_DataSet_4.xlsx-GO_BD_AB-Unnamed_258
Genes (30): AKT1, ARHGAP39, ARK2C, AURKB, CCDC62, CDH13, CEP131, CHP1, CPT1B, CTNND1, DPP10, DRD3, EXT2, HAS2, HINT1, HK1, HSF1, HTT, KIF13A, KLF13, LMOD1, PFKFB3, PLSCR1, RASGEF1B, SIX3, TNFRSF10C, TPM4, TRIM21, TRRAP, TUBA1A

Column: NIHMS1554664-supplement-Sup_DataSet_4.xlsx-GO_BD_AB-Unnamed_259
Genes (30): ALG10B, ANKRD17, ARPC2, ARRB2, ATG7, CALHM1, CAMTA1, CBLC, CHRNA1, CNP, CORO6, DDX4, DRD5, FGF2, HDAC2, LATS1, LDB1, NTRK2, PLPP6, PRG3, PTPN11, QTRT2, S1PR1, SERPINA5, SLC18A3, SMAD4, TFAP2A, TPGS1, TUBA1C, ZFPM2

Column: NIHMS1554664-supplement-Sup_DataSet_4.xlsx-GO_BD_AB-Unnamed_260
Genes (30): ACP4, ADRA1B, ARK2C, ARL2, BCL2L11, BLOC1S3, BLOC1S5, CFAP74, CIITA, EEF2, EGF, FOS, HNRNPU, LILRB2, NUMA1, OPRPN, PIWIL2, POLR3F, PRXL2B, PSAP, PTEN, RAB4B, RXRA, SACM1L, SELP, SIK1, SPTA1, UCP3, USP6NL, USP8

Column: NIHMS1554664-supplement-Sup_DataSet_4.xlsx-GO_BD_AB-Unnamed_261
Genes (30): AKR1C1, AKT1, ATP1B1, BMP6, CLDN9, CLN3, COX8A, CRP, EEF2, FGD4, LCAT, LEF1, MRAP, NEK1, NR1H2, NXNL1, PEX14, PHF2, PRPF8, PRTN3, PXK, RANBP2, RCAN2, RSU1, SLC45A3, SMAD1, SMAD4, SVIP, TOPBP1, TSPYL5

Column: NIHMS1554664-supplement-Sup_DataSet_4.xlsx-GO_BD_AB-Unnamed_262
Genes (30): ADORA2B, ANG, ASTL, ATP2A2, BCL2, CCSAP, DIAPH3, DUSP10, EGF, GART, HDAC2, KIF23, LDB1, MOBP, MST1R, MYOM3, NPM1, NR4A2, P2RX2, PLIN5, PLK4, RARA, RGS10, SCN4B, SP7, SSH3, SYT11, TNFRSF11A, TSR1, UVRAG

Column: NIHMS1554664-supplement-Sup_DataSet_4.xlsx-GO_BD_AB-Unnamed_263
Genes (30): ACAD11, AJM1, AKAP13, AQP4, ARFGAP2, ASZ1, CBR1, CEBPG, DMRTA2, ERBB2, GRTP1, H2AC25, HAUS2, JTB, KCNA3, KCTD21, KIF2C, LRRK2, MAFG, MBD3L4, NFXL1, PDP2, POSTN, PPP3CA, RAB26, SELENOS, SHROOM1, SMURF1, TRAF6, XIRP1

Column: NIHMS1554664-supplement-Sup_DataSet_4.xlsx-GO_BD_AB-Unnamed_264
Genes (30): ADCY5, ADPGK, BLOC1S3, BUB3, CABYR, CD53, CDC42EP2, FGF7, FMN1, FSHR, GRB7, JUN, KCNA2, LGR5, MBD3L5, MTOR, MYOZ3, NR0B2, PI4KA, PPP1R14B, PRUNE1, RAB13, RAB4A, RYR1, SFTPD, SIX2, SLC2A4, SNTB2, SRC, TUBGCP4

Column: NIHMS1554664-supplement-Sup_DataSet_4.xlsx-GO_BD_AB-Unnamed_265
Genes (29): ADIPOR1, AMACR, ANKRD53, BTBD8, CASQ1, CD34, CHIA, DEFB114, DLC1, DRC4, DYNC2LI1, EID1, EME1, EVL, FPR2, ITGB1, JAM2, KCNJ10, KCNK4, NKIRAS2, NPFF, PARP1, PHOSPHO1, PPARG, PTK2, SERPINA1, SREBF2, VAV1, ZNF692

Column: NIHMS1554664-supplement-Sup_DataSet_4.xlsx-GO_BD_AB-Unnamed_266
Genes (28): ACTR1A, ADCY6, ANTXR1, ARF4, CAMTA1, CD55, CELA1, DECR2, FPR1, GABPA, HK2, HNRNPA0, KCNG2, KCNH1, MICALL2, OSR1, PDGFA, PTPN22, RGS18, RUVBL2, SGSM2, SPAG16, TRIM13, TRIM5, TRPM2, TRPV1, TTN, UBXN2A

Column: NIHMS1554664-supplement-Sup_DataSet_4.xlsx-GO_BD_AB-Unnamed_267
Genes (28): ANXA6, APP, ARHGDIA, ARL3, BBS1, CALM2, CBS, CHEK2, COX5A, DOCK1, DYNC1LI1, FMN2, HNRNPK, IFNA1, KMT2B, KSR2, MEIS1, MYRIP, PPM1E, RAB12, RAN, RRAGA, SEPTIN2, THBD, TLE3, TRAPPC4, VTCN1, ZNF217

Column: NIHMS1554664-supplement-Sup_DataSet_4.xlsx-GO_BD_AB-Unnamed_268
Genes (27): ADSS1, AP2A1, ASAP2, ATOH1, CEP55, CXCL13, CYC1, ERBB2, FGFR4, GPR32, IL20RB, LMOD2, MYH15, NEUROD2, PHLDB2, PLCG2, PPP2R2D, PRKAA1, RHOH, ROCK2, SKIC8, SRC, STOML2, TDRD9, TH, TPRKB, VDAC1
